Paper: PMC12234810
Source: Rummagene, which extracts columns of genes from supplementary tables. Genes are given as human symbols even where the study used another organism, and not in the table's order.

Column: v1.xml-Table_1-Protein
Genes (6): BAG2 BAG4 BAG5 BAG1 BAG6 BAG3

Column: v1.xml-Table_4-Unnamed_0
Genes (5): BAG2 BAG1 BAG3 BAG6 BAG5
